Paper: PMC11147846
Source: Rummagene, which extracts columns of genes from supplementary tables. Genes are given as human symbols even where the study used another organism, and not in the table's order.

Column: 429_2024_Article_2796.nxml-Table_1-Networkabbreviation
Genes (5): SPN, TNIP1, VTN, SYNM, SLC40A1
